Gene lists read by software from the paper's tables and supplementary files (Rummagene). Names were converted to human gene symbols, whatever the organism studied; row order is not kept.

Genes (192): ABHD12B, ACTA2, ADGRA1, ADRB1, AKR1E2, ALKBH4, APOL6, ARHGEF1, ARL6IP5, ATL3, ATP7A, ATRN, AXIN1, BAG4, BCL2, BID, BLM, C10orf120, C19orf18, CA5A, CACNA1C, CCDC34, CDC25C, CHCHD7, CHD1L, CIROZ, CLPSL1, COPS8, COQ4, CORO6, CPNE3, CSMD2, CST6, CST9, CYP27B1, DCTN3, DEFB124, DEGS1, DMRT1, DND1, DPH7, DRP2, DSN1, EFCAB5, EPAS1, ESRP1, FABP3, FAM110B, FBXO36, FBXW5, FCRL5, FMOD, FOXJ1, FRMD4B, FSAF1, GALNT2, GAP43, GAS2L3, GDF7, GOLM2, GPR35, H6PD, HACL2, HAND1, HAT1, HEATR5B, HIKESHI, HKDC1, HMCES, HS2ST1, HSPB8, IFT172, ING4, INSL5, INTS12, IRX2, IVL, KATNIP, KLHL24, KLK8, KNDC1, KRT15, KRTAP4-9, LCMT1, LEFTY2, LIPM, LOC105379199, LRP3, LRRC25, LRRC8E, LSM2, LURAP1L, LY6G5B, M1AP, MAP3K9, MCM2, MCOLN3, MDFIC, METTL22, MMAA, NDUFS6, NEFH, NEK11, NT5M, ODAD4, OR10H2, OR1E2, OR4K2, OR52B2, OR52B6, OR5D14, OR6C1, OTUD5, PCGF2, PCNT, PDGFA, PIPOX, PKD2L2, PLEKHG5, POFUT1, POU1F1, PPP1R3E, PRKX, PRPF18, PRSS41, PSMC2, PTGES, RAPGEFL1, RBCK1, RNF113B, RNF148, RNF175, RPL27, RPL30, RPS6KA6, RTF1, RTL9, SANBR, SERPINB4, SH2D5, SHCBP1L, SHISA8, SHOX, SIK2, SIX1, SLC22A23, SLC2A4RG, SLC2A6, SLC30A3, SLC52A2, SPATA16, SPCS3, SPRYD4, SRCAP, SRD5A1, SRP72, SSR2, SYT3, TESK1, TIMM50, TINCR, TMEM185A, TMEM210, TMEM217, TMEM237, TMEM25, TMEM87A, TNFRSF25, TOR1AIP2, TP53TG5, TPH1, TRIM34, TRIM38, TRMT2A, TSPAN6, UBE2V1, UNC45A, USP33, VMA22, VPS37A, WDR53, WDR73, WWOX, XPR1, ZCCHC8, ZCRB1, ZDBF2, ZDHHC12, ZDHHC22, ZNF320, ZNF593, ZNF784
Column: mmc3.xlsx-Sheet1-Unnamed_0
Caption: cells stimulated with cl-CD95L were analyzed (Figures 2A and 2B and Tables S1 and **S2**)  Table S2. Transcriptomic AnalysisRelative n-fold change in the quantity of transcripts significantly (p ≤ 0.05) and differentially expressed in Th17 and Treg cells either unstimulated or stimulated with cl-CD95L (100 ng/mL). Data for each experimental group (n = 2 per condition) are shown. Related to Figure 2

Paper: PMC4961226
